Paper: PMC10897606
Source: Rummagene, which extracts columns of genes from supplementary tables. Genes are given as human symbols even where the study used another organism, and not in the table's order.

Column: mmc2.xlsx-Table_S1_Sheet_1-Table_S1_related_to_Figure_1_Differentially_expressed_genes_in_basal-like_vs_classic_PDAC_tumor_samples_from_TCGA
Genes (499): A1CF A4GNT AADAC ABCC6 ACE2 ACER2 ACSS1 ADAM12 ADAM19 ADAMTS15 ADH1C ADH6 ADRA1B ADTRP AGMAT AGR2 AGR3 AHCYL2 AIM2 AKAP19 AKR1B10 AKR7A3 AKR7L ALDH1A1 ALDH2 ALDH3A1 ALDOB AMN ANG ANGPTL4 ANKRD22 ANKS4B ANO5 ANO7 ANXA1 ANXA10 ANXA13 ANXA8 ANXA8L1 APCDD1L APOBEC1 AREG ARHGAP23 ARHGEF38 ARHGEF4 ARK2C ARL4D ASPHD2 ASRGL1 ATP10B ATP13A4 ATP2A3 ATP2C2 ATP7B ATP8B3 AXL AZGP1 BAAT BAIAP2L2 BCAS1 BCAT1 BEAN1 BLNK BMX BNIP5 BPIFB1 BTNL8 BTNL9 C1orf115 C2CD4D C2orf72 C4BPB C5AR2 C9orf152 CA14 CA2 CA8 CALB2 CALML4 CAPN6 CAPN8 CAPN9 CASR CATSPERB CAV1 CCL15 CDA CDCA7 CDH17 CDH2 CDH3 CDHR2 CDHR5 CDK14 CDK5R1 CDON CDX2 CEACAM5 CEACAM6 CEBPA CENPV CES3 CFAP65 CFAP92 CGB7 CHN2 CHRM3 CHST3 CILP CIMIP2C CKMT1A CKMT1B CLDN18 CLDN2 CLMB CLRN3 CMKLR2 CNNM1 CNTNAP2 CNTNAP3 COL28A1 COL6A1 COL7A1 COL9A1 COLGALT2 COX6B2 CP CPA4 CRABP2 CRACD CREB3L1 CRISP3 CRLF1 CRYL1 CRYM CST6 CTSE CXCL3 CYP27C1 CYP2B6 CYP2C18 CYP2C8 CYP2C9 CYP2J2 CYP2S1 CYP2W1 CYP3A5 CYSTM1 DCBLD2 DCDC2 DDC DEGS2 DENND2C DIRAS2 DKK1 DMBT1 DNAH2 DNER DQX1 DSC3 DUOX2 DUOXA2 EDN3 EFNA2 ELAPOR1 ENTPD8 ENTREP1 EPHA10 EPHB2 EPS8L3 EREG ERICH5 ERN2 F5 FAIM2 FAM177B FAM221A FAM3B FAM3D FAT2 FAT3 FER1L6 FFAR4 FGFBP1 FGFR4 FHOD3 FMO5 FN1 FNDC11 FOXA2 FOXA3 FSCN1 FUT2 G0S2 GALNT4 GALNT6 GATA4 GATM GBA3 GCKR GCNT3 GDF15 GGT6 GJB1 GLOD5 GLYCTK GMDS GPA33 GPD1 GPR37 GPR37L1 GPR87 GPT GPX2 GRAMD1B GSDMA GSDMC HABP2 HACD1 HCAR2 HCAR3 HEPACAM2 HES2 HGD HHLA2 HMGA2 HMGCS2 HNF1A HNF4A HNF4G HSD11B2 HSD17B2 HTR2B HTR7 HYAL1 ICAM5 IHH IL11 IL20RB IQGAP2 IRX3 ITGA3 ITGB3 ITGB6 ITPKA IYD KALRN KANK4 KBTBD12 KCNE3 KCNH8 KCNJ3 KCNK10 KCNMB4 KIRREL1 KLC3 KLHDC7B KLHL4 KRT13 KRT14 KRT16 KRT17 KRT5 KRT6A KRT6B KRT6C KRT7 KRT81 KRTAP5-1 KY L1CAM LAMC2 LGALS2 LGALS4 LGALS9C LGR5 LOX LOXL4 LRRC19 LRRC31 LRRC66 LRRC75A LRRN1 LTK LY6D LYPD3 LYZ MARCHF3 MB MELTF MFSD6L MGAM MGAT5B MME MRAP2 MS4A8 MT2A MUC13 MUC16 MUC17 MYBL1 MYO1A MYO7B MYOM1 NCCRP1 NEB NHERF4 NIPAL4 NKAIN4 NOG NOSTRIN NPAS1 NPC1L1 NR0B2 NR1I2 NRG3 NRP2 NT5E NXF3 OLFM4 ONECUT2 P2RY6 PADI1 PANX2 PAQR8 PBLD PCDH20 PCDHGA1 PCDHGB2 PDX1 PEG10 PGC PHGR1 PI15 PIGR PIP5K1B PIWIL2 PKDCC PKDREJ PKP1 PLA2G10 PLA2G4F PLAAT5 PLAG1 PLAT PLAU PLCB4 PLEKHS1 PLLP PLXNA1 PODXL POF1B POSTN POU2AF2 POU2AF3 PPARGC1A PPFIA4 PPFIBP2 PPP1R14D PPP1R1B PRAP1 PRR11 PRR15L PTGES PTGS2 PTPRU PTX3 PYGL RALYL RAPGEFL1 RARRES1 RBP4 RDH12 RDX REG4 REP15 RETREG1 RFX8 RGS13 RGS7 RND1 RNF183 RNF186 RPS27 RRAD RYR1 S100A2 S100A9 SACK1A SAMD5 SCEL SCGB2A1 SELENBP1 SEMA3A SEMA3C SEMA4G SERINC4 SERPINE1 SH3BGRL2 SHC3 SHH SLAIN1 SLC19A3 SLC1A1 SLC26A9 SLC27A2 SLC37A2 SLC38A11 SLC39A5 SLC40A1 SLC44A4 SLC45A3 SLC5A1 SLC6A19 SLC6A20 SLC7A4 SLC7A5 SLC9A2 SLC9A3 SMIM24 SMPD3 SNAI2 SNCG SOWAHA SPACA4 SPINK1 SPINK5 SPIRE2 SSTR1 STAC2 STXBP6 SULT1B1 SULT1C2 SUSD2 SYN2 SYT13 TESC TFF1 TFF3 TGFB2 TGFBI TGM2 TLDC2 TLL2 TM4SF4 TM4SF5 TM6SF2 TMEM150B TMEM253 TMEM45B TMIE TMPRSS2 TNC TNFRSF11A TNFRSF6B TNNT1 TOX3 TP63 TREH TRIM10 TRIM15 TRIM17 TRIM29 TRIM31 TRPM5 TSPAN10 TSPAN8 TST TTLL6 UCN2 UGT2A3 UGT2B15 UGT2B7 ULBP2 UNC5CL UPK3B USH1C VASN VGLL1 VIL1 VIPR1 VNN1 VSIG1 VSIG2 VSTM2L WDR72 WFIKKN1 WNT10A WNT11 WNT5B WNT7A WNT7B WNT9A XK XKR9 ZBED2 ZBTB7C ZFPM1 ZG16B

Column: mmc2.xlsx-Table_S1_Sheet_2-Table_S1_related_to_Figure_1_Differential_splicing_events_in_basal-like_vs_classic_PDAC_tumor_samples_from_TCGA
Genes (22): ACSF2 ADAM15 ADAP1 ADD3 CTNND1 DLGAP5 DYNC1I2 EPB41L1 ERBIN FAAP20 G6PC3 HEPH ITGA6 KALRN LMO7 LRRFIP2 SEC16A SEC31A SLC37A2 SYTL2 TJP1 TPD52

Column: mmc4.xlsx-Table_S3-Unnamed_1
Genes (8): A1CF ESRP2 QKI RAVER2 RBFOX2 RBM47 RBMS1 RBMS2

Column: mmc5.xlsx-Table_S4_Sheet_1-Unnamed_2
Genes (478): AAAS AAK1 ABCA7 ABCD4 ABI2 ABLIM3 ACCS ACOT9 ACSL4 ACSS2 ACTN1 ACTR3B ACVR1 ADAM15 ADD3 ADGRG6 ADGRL2 AFAP1 AFAP1L2 AFDN AFMID AFTPH AGFG1 AGRN AKAP9 ALYREF ANGEL2 ANKHD1 ANKRD10 ANKRD26 ANKRD42 ANO9 AP1G1 AP1G2 AP2S1 APP ARAP1 ARFGAP2 ARFIP1 ARFIP2 ARHGAP27 ARNT ARRB1 ARSG ASB13 ASL ATG4B ATP11A ATP11C ATP8B3 ATP9A ATXN7L3 BAIAP2 BCAR3 BCAS1 BCL2L13 BICD2 BIN1 BLTP2 BNIP2 BORCS8 BPTF BRMS1L C1orf159 C2CD3 C2CD5 C3orf52 CAMK2G CAMKK2 CAPN2 CAPRIN2 CAPS2 CASK CASP7 CAST CBX5 CCDC88A CCNDBP1 CCNH CCSER2 CD151 CD47 CDC42 CDIP1 CDIPT CENPE CENPS CHD7 CIP2A CIRBP CIT CLASP1 CLASP2 CLIP1 CLNS1A CLSTN1 CLTB CNKSR1 COL13A1 COL5A1 COL7A1 COMMD1 COQ8A CRAMP1 CROCC CTC1 CTNND1 CWF19L1 CYBC1 CYP2R1 DBN1 DCAF6 DENND1A DENND1B DENND5A DEPDC1 DET1 DIAPH1 DLG1 DMKN DNAJC19 DNPEP DOCK9 DOK1 DRC4 DST DTYMK DVL1 DYNC1I2 DYRK4 EFCAB13 EHBP1 EIF4G3 ENAH EPB41 EPB41L4B ERBIN ERGIC3 ESYT2 EVL EXOC1 EXOC3 EXOC7 EXTL2 EZH2 FAAP20 FAM111A FAM135A FAM168A FAM217B FAM219B FARP1 FBXW11 FEZ2 FGFR1 FGFR1OP2 FIRRM FKBP14 FMNL3 FNBP1 FNIP1 FNIP2 FRMD4A GALNT11 GOLGA4 GOLIM4 GORASP1 GRIP2 GSN GULP1 HACD3 HDAC10 HDAC3 HDAC9 HELQ HERC2 HEXIM2 HP1BP3 HPS4 HSPD1 HYCC1 HYI IFIT3 IFT25 IFT54 IGF2BP3 ILK ING5 INPP4A INPPL1 INTS11 IQSEC2 ITGB1BP2 ITGB3BP JMJD6 KCNMA1 KDSR KIF13A KIF1A KIF1B KIF21A KIF9 KLC1 KNOP1 KRT81 L3HYPDH LAMC3 LARP1 LAS1L LRBA LRIG3 LRP11 LRRCC1 LRRFIP1 LRRFIP2 LYRM1 MACF1 MACROD1 MACROH2A1 MAGI1 MAP3K20 MAP3K4 MAP3K6 MAP3K7 MAP3K9 MAP4K1 MAP4K4 MARK2 MARK3 MARK4 MBNL2 MCAM MCTP1 MDP1 MED1 MED24 MELTF MEST METTL4 MGAT1 MGME1 MIA3 MICAL2 MINK1 MMS19 MND1 MORF4L2 MPP3 MPRIP MRPL43 MST1R MTA2 MTBP MTERF4 MTUS1 MUTYH MXRA7 MYL6 MYO18A MYO19 MYO5A MYO6 MYO9A MYOF NASP NBEAL2 NDEL1 NECTIN1 NFIB NHERF2 NHSL1 NIN NOC2L NPHP3 NPRL2 NRBP1 NRG1 NRG2 NSD3 NSMCE4A NUMB OCRL OGDH OSBPL8 PACSIN2 PARD3 PBRM1 PC PCBP2 PDE8A PDLIM5 PER1 PER3 PEX19 PFN2 PHC2 PHKA1 PHLDB1 PI4KB PICALM PKM PLEKHA1 PLXNA3 PPA2 PPFIBP1 PPP3CB PPP6R3 PRKACB PRMT2 PRPF3 PRPF40A PRPSAP2 PRRC2C PSIP1 PSME3IP1 PTBP2 PTBP3 PTPRF R3HDM1 RAB30 RAF1 RAI14 RALGAPA1 RAP1GAP RAPGEF1 RAPGEF6 RAPH1 RASAL2 RBFOX2 RBM15 RBM23 RBM26 RBMS1 RCN2 RECK REPS1 RFX2 RIF1 RILP RIN2 ROBO1 RPL17 RPS20 RPS6KA3 RTN4 RUBCN S100A13 SART3 SBF1 SCARB1 SCARF1 SDR39U1 SEC16A SEPTIN6 SET SETD5 SFT2D1 SH3GLB1 SH3GLB2 SIGMAR1 SIX4 SLC10A7 SLC16A3 SLC25A22 SLC25A35 SLC2A11 SLC35A2 SLC35E1 SLC35E3 SLC35F5 SLC38A9 SLC5A6 SLC75A1 SLK SLMAP SLU7 SMAP1 SMARCA1 SMARCC2 SMG7 SMTN SNRK SNX14 SNX19 SOCS2 SORBS1 SPAG9 SPATS2 SPTAN1 SRPRA SSU72 ST3GAL3 STIM1 STRADA STX2 STXBP5 SUDS3 SUPT20H SVIL SYCP2L SYNRG SYTL2 TACC2 TAPT1 TASOR2 TBC1D1 TBC1D24 TCF12 TEX10 TFB1M THUMPD2 TINAGL1 TJAP1 TJP1 TLN1 TMCC1 TMCO4 TMEM106C TMEM218 TMEM259 TMEM87B TNNT1 TNPO2 TNRC6A TOP3B TPM1 TPM3 TRADD TRAIP TRAPPC14 TRERF1 TRIO TRMT2A TSC2 TSC22D1 TSFM TXLNA TYSND1 U2AF1L4 UBE2H UBXN11 UGGT1 UNC45A UQCC2 USO1 USP53 UTRN VOPP1 VPS28 VPS29 VPS41 VPS52 WASF3 WBP1L WBP2 WDFY3 WDR26 WDR27 WDR83 WEE1 WIPI1 WNK1 YIPF2 ZBTB14 ZC3H13 ZC3H4 ZDHHC11B ZDHHC2 ZDHHC3 ZFP62 ZFYVE16 ZFYVE21 ZHX3 ZNF142 ZNF195 ZNF267 ZNF585A ZNF615

Column: mmc5.xlsx-Table_S4_Sheet_2-Unnamed_2
Genes (336): ABI1 ABLIM3 ADCY3 ADD3 ADGRG2 ADGRG6 ADPRM AFAP1L2 AFDN AHI1 AIRIM ANAPC15 ANKRD10 ANKRD26 ANKRD28 ANXA1 AP4M1 APBB2 APIP ARHGAP17 ARHGEF12 ARVCF ASB6 ATP11C ATP7B AVPR2 BAHD1 BAZ2B BBS2 BDH2 BLCAP BRAT1 BRCA1 BSDC1 C19orf25 C2CD5 C3orf52 CACNB3 CACNG6 CADM1 CAMK2G CAMKK2 CAPN1 CAPN2 CAPS2 CASK CASP6 CBLB CBX5 CCN1 CCNL1 CCSER2 CD151 CD44 CDADC1 CEP131 CEP83 CERS5 CIBAR1 CLASP2 CLIP1 CLSTN1 CNNM2 COMMD5 COQ8A CTSC CYB561A3 CYB5A CYFIP1 DAG1 DBI DCAF6 DEPDC1 DIAPH1 DICER1 DLG1 DNM1 DOCK7 DOK1 DOK3 DST DTNB ECT2 EFCAB13 EIF4E EIF4G1 ENAH EPB41 EPB41L2 EPHX2 EPN2 ERBIN ESYT2 EVI5 EXOC1 EXOC7 EXPH5 FAM168A FAM76B FANCA FAT1 FBF1 FDXR FEZ2 FMNL3 FNBP1 FOXM1 FTSJ1 FUT8 FYN GFPT1 GIT1 GIT2 GKAP1 GNAS GOLGB1 GOLIM4 GRIPAP1 GSN H1-2 HACD3 HDLBP HINT1 HPS4 HYCC1 IFIT1 IFT25 IL11RA IL6R IL6ST ILK INO80E INPP4B IP6K2 ITGA6 ITSN2 KCNAB3 KCNMA1 KIAA0319L KIF13A KIF1A KIF21A KIF9 KIFC2 KLC1 KLF4 KLHL13 KPNA5 L3MBTL3 LAPTM5 LATS1 LMNA LPXN LRCH4 LRRFIP1 LRRFIP2 LTBP3 MACF1 MACROH2A1 MADD MAGI1 MAP3K15 MAP3K7 MAP3K9 MARK2 MARK3 MAST2 MBNL2 MBP MECR MEST MGME1 MIA3 MINDY1 MINDY4 MPRIP MRPL10 MRPL55 MTA2 MTMR11 MYADM MYL6 MYO18A MYO9A MYO9B MYRF NAPB NAV2 NDST2 NPC1 NPHP3 NR3C1 NRG1 NSD2 NSD3 NUMA1 NUMB OAT ODC1 OGDH OPLAH OSBPL8 PANK1 PARD3 PAX2 PBRM1 PCGF1 PCYT2 PFKFB2 PFKP PGAP3 PGGT1B PHACTR4 PHC2 PICALM PLCB3 PLD1 PLEKHA5 PLEKHG5 PLOD2 PNKP PNPLA2 POLR1B POPDC1 PPA2 PPP1R12A PPP2R1B PPP3CB PPP6C PRKACB PRKCA PROS1 PSME3IP1 PTCH1 PTK2 PTS QTMAN RAB11FIP3 RAD51D RALGAPA1 RAPGEF6 RAPGEFL1 RBM26 RCN2 RDX RELCH RIF1 RIGI RIPOR3 RND3 RNPS1 RPA2 RPS17 RPS23 RUBCN RUSC1 RUVBL1 S100A10 S100A4 SART3 SAXO6 SCARF1 SCRIB SEC11A SEPTIN6 SERP1 SERPINE1 SET SETD5 SGK1 SGSH SHTN1 SLC38A2 SMARCAL1 SMARCC2 SMPD4 SNRK SORBS1 SOS1 SPAG9 SPATS2L SRPK2 STAG1 STX2 SVIL SYNE2 SYTL2 TCF7L1 TESMIN TGIF2 THOC5 TIMCC TIMM10B TJP1 TKT TMEM234 TMEM267 TNFRSF25 TNNT1 TNS3 TP53I11 TPI1 TPM1 TRIP10 TUBA1A UAP1 UBE2H UBE4B UNKL UPF3B USP28 USP53 UTRN VOPP1 VPS28 WBP2 WDPCP WDR45 WEE1 WIPI1 WNK1 XTBD1 YIPF2 YTHDC1 ZBTB18 ZDHHC11B ZFC3H1 ZHX3 ZMAT1 ZNF185 ZNF200 ZNF267 ZNF513 ZNF581 ZRANB3 ZSCAN5A

Column: mmc5.xlsx-Table_S4_Sheet_3-Table_S4_related_to_Figure_4_and_Figure_5_subtype-specific_splicing_events_regulated_by_QKI_and_RBFOX2
Genes (16): ADAM15 ADD3 CTNND1 DLGAP5 DYNC1I2 ERBIN FAAP20 G6PC3 ITGA6 LMO7 LRRFIP2 SEC16A SEC31A SYTL2 TJP1 TPD52

Column: mmc6.xlsx-Table_S5-Unnamed_2
Genes (857): AAK1 ABCB6 ABCB9 ABCC4 ABCD4 ABHD18 ABHD2 ABI1 ABLIM1 ACAP3 ACLY ACOT9 ACOX1 ACSF3 ACTB ACTN1 ACTN4 ACTR3B ADCY3 ADD3 ADGRG1 ADGRG6 ADIPOR2 ADNP AFDN AGAP3 AGO2 AGPAT1 AGRN AHI1 AIG1 AK2 AKAP13 AKAP9 ALDH3A2 ALDOC ALG13 ALG8 ALKBH8 ALYREF AMN1 AMPD2 AMPD3 ANKFY1 ANKRD10 ANKRD11 ANKRD12 ANKRD13D ANKRD36 ANKRD46 ANKRD9 ANKS1A ANKS3 AP1S2 AP3S1 AP3S2 APBB2 APLP2 APOO ARAP1 ARFGAP2 ARFIP2 ARHGAP12 ARHGAP17 ARHGAP26 ARHGAP27 ARHGAP4 ARHGEF7 ARID2 ARL4A ARMC7 ARNT ASAP2 ASAP3 ASB3 ASCC1 ASNS ASPH ASPM ATAD1 ATG4B ATP13A3 ATP5MC2 ATP6V0D1 ATP6V1F ATP9B ATPSCKMT AURKA BABAM2 BAG1 BAIAP2 BAK1 BAZ2B BCAS1 BCAT2 BCS1L BLTP1 BMP1 BNIP2 BOD1 BPTF BRD9 BTBD9 C1orf159 C1orf52 C6orf89 CALML4 CALU CAMK2G CANT1 CANX CAPN7 CAPRIN2 CAPZB CARD8 CARS2 CASK CASP3 CASP4 CASP7 CAST CBLB CBLL1 CCDC159 CCDC25 CCDC50 CCDC57 CCDC61 CCDC66 CCDC78 CCDC92 CCNB1IP1 CCNL2 CCSER2 CD44 CD47 CD59 CD99L2 CDC25C CDC42SE1 CDC7 CDCA3 CDK11A CELF1 CENPU CENPX CEP131 CEP63 CEP83 CHD1 CHD3 CHEK2 CHKA CIAO3 CLASP1 CLASP2 CLIP1 CLOCK CLSTN1 CMTM1 CNPY3 COG4 COG7 COL4A2 COMT COX14 CPNE7 CPSF1 CRBN CRELD2 CROCC CRYZ CRYZL1 CSNK1A1 CSPP1 CTNND1 CYB5A DCAF1 DCAF6 DCUN1D4 DDIAS DDR1 DDX11 DDX39B DECR1 DENND10 DENND1A DENND1B DENND2B DENND4A DENND4C DENND5B DEPDC1 DERL1 DHRS12 DHRS4L2 DIAPH1 DIAPH3 DICER1 DIS3 DISP1 DLG1 DMKN DMPK DMTF1 DNA2 DNAAF4 DNAJA3 DNAJC19 DNAJC2 DNAJC8 DNMT3B DOCK7 DOCK9 DPH7 DPM1 DPP9 DRAM2 DRC9 DST DTNB DUSP18 DYNC1I2 DYNC2H1 DYNLRB1 E2F6 ECHDC2 EDEM2 EDRF1 EED EEF1D EFTUD2 EGFR EHBP1 EHBP1L1 EIF6 ELP2 EML2 ENAH ENTR1 ENTREP3 EPB41 EPB41L2 EPB41L5 EPS8L1 ERBIN ERCC1 ESRP2 ESYT2 ETHE1 EXOC1 EXOC7 EXOSC3 EZH2 FAM120A FAM120AOS FAM168A FANCG FANCL FAT1 FBH1 FCSK FDFT1 FEZ2 FHIP2B FIGNL1 FIRRM FIS1 FKBP11 FKBP14 FLNB FNBP1 FNBP4 FNIP1 FTSJ1 GALNT7 GATAD2A GATD1 GCDH GCH1 GFM2 GGCT GIPC1 GLMP GLUD1 GNAS GNPDA2 GOLGA4 GOLGA8A GOLGB1 GORASP1 GPATCH8 GPR107 GPRC5C GRAMD1C GSE1 GSK3B GSN GTF2H2 HARS1 HARS2 HAUS7 HCFC1R1 HDAC3 HDAC7 HDLBP HECTD2 HELLS HERC1 HERC4 HEXA HEXD HIKESHI HIRA HK1 HMG20A HMGXB4 HMOX2 HNRNPC HNRNPD HNRNPL HP1BP3 HPS1 HPS3 HSD17B4 HUWE1 HYCC2 IDI1 IFIT1 IFNGR2 IFT122 IGSF3 IL15RA IL6ST ILF3 INF2 INO80E INPP4A INPP5A INPP5K INTS14 INTS9 IP6K2 IQSEC2 ITGB1 ITGB1BP1 ITSN1 IVNS1ABP JPT1 JPT2 KANK2 KANSL3 KDM2A KEAP1 KIAA1958 KIF13A KIF1B KIF21A KIFC3 KLHL8 KMT2E KMT5B KRABD5 KRAS LAMB3 LAMTOR3 LARP7 LAS1L LIG4 LMAN2L LONRF3 LRP5 LRRC20 LRRC27 LRRFIP1 LRRFIP2 LTBP4 MACF1 MADD MAGI1 MAGI3 MAN1B1 MAN2A2 MAP3K4 MAP3K6 MAP3K7 MAP7 MAPK9 MARK3 MAT2A MBD1 MBNL2 MCRIP1 MDM4 MECP2 MED16 MED24 MED25 MEF2D METTL26 METTL3 MIA2 MIEF1 MIMS1 MIPOL1 MLPH MMS22L MORN4 MPG MPP1 MPRIP MPV17 MRE11 MROH1 MRPL10 MRPL3 MRPL32 MTA1 MTAP MTCL1 MTG2 MTIF2 MTX2 MUC1 MUC3A MYH10 MYL6 MYNN MYO18A MYO5A MYO6 MYO9A MYOF NABP1 NADK2 NAGK NARS1 NBEAL2 NCAPG2 NCBP3 NCOR1 NDUFAF6 NDUFAF8 NEDD4L NEK9 NEMF NFIB NFS1 NGLY1 NHSL1 NIN NMRAL1 NOD1 NOL8 NONO NOP56 NPHP3 NPM1 NPRL3 NPTN NRDC NSD2 NSDHL NSL1 NSUN4 NSUN6 NT5C3A NUCB2 NUDT1 NUDT2 NUMB NUP98 NUTF2 OCIAD2 ODF2L OGDH OPTN ORC4 ORMDL1 OSBPL3 OSBPL8 PABPC1L PACRGL PALLD PALM2AKAP2 PARD3 PATJ PBRM1 PBX3 PCGF3 PCNX4 PDE6D PDE8A PDGFA PDLIM2 PDSS2 PEAR1 PEX5 PGGT1B PHC2 PHF3 PHKA1 PHLDB1 PI4KB PICALM PIGN PIGQ PKM PLAC8 PLD3 PLEKHA1 PLEKHG3 PLEKHG5 PLOD1 PLOD2 PLSCR1 PLSCR3 PLXNB2 PMF1 PNISR POFUT2 POLE POLM PPA2 PPARG PPFIBP2 PPIE PPIP5K2 PPP1CA PPP1R11 PPP1R16A PPP2R5C PPP3CB PPP6R2 PRC1 PRDM11 PRDM2 PRDM8 PRELID2 PREPL PRKAB2 PRKDC PRMT7 PRMT9 PROS1 PRPF38B PRPF40A PSMD13 PTGES2 PTK2 PTPN3 PTPRF PUS1 PWWP2A PXK PXN R3HCC1L R3HDM2 RABEP2 RABGAP1 RABGAP1L RABL6 RAC1 RACGAP1 RAD51D RAI14 RALGAPA1 RALGPS2 RANBP3 RAP1A RAPGEF1 RAPGEF6 RASA1 RASAL2 RASSF1 RBIS RBM23 RBM25 RBM26 RBM34 RBM39 RBM6 RBSN RDX RELCH REPS1 REV1 RFFL RGS12 RGS14 RHOA RIOX2 RIPOR1 RMP64 RNF121 RNF13 RNF157 RNF167 RNF185 RNF34 RNH1 RPAIN RPGR RPL13A RPL17 RPLP0 RPRD1A RPS19BP1 RPS24 RPSA2 RPUSD1 RREB1 RSU1 RTCA RUBCN RUFY1 RUNX1 RWDD2A RWDD2B S100PBP SACM1L SAMD4B SAT1 SCAF11 SCLY SCP2 SCYL3 SDCBP SEC11A SEC22C SEC23A SEC24B SEC24C SEC61A2 SEC62 SEPTIN11 SEPTIN2 SEPTIN6 SETD4 SGSM2 SH3BP5L SH3GL1 SH3GLB1 SH3KBP1 SH3YL1 SHMT1 SIDT2 SIGIRR SIK2 SIRT1 SIRT5 SKP2 SLC17A5 SLC19A2 SLC25A32 SLC25A44 SLC25A51 SLC2A6 SLC35B3 SLC35F5 SLC37A1 SLC37A4 SLC38A7 SLC39A6 SLC39A9 SLC3A2 SLC4A11 SLC66A2 SLC68A1 SLC7A6 SLK SLMAP SMARCC2 SMTN SMUG1 SNRNP40 SNRPA1 SNU13 SNX19 SON SPAG9 SPATS2L SPECC1L SPOUT1 SPRING1 SPTAN1 SRGAP2 SRP14 SRP68 SRSF11 SS18 ST6GALNAC6 ST7L STARD4 STIL STK11IP STK25 STRADA STX2 SUOX SUSD1 SVIL SYNRG SYTL2 SZRD1 TACC1 TACC2 TAF1C TAF6 TANGO2 TARS1 TASOR2 TBC1D13 TBC1D15 TBC1D5 TCEA1 TCF7L2 TCIRG1 TCTN1 TDP1 TEDC1 TEPSIN TESMIN TEX10 TFPI TGS1 THOC5 TIMM23B TIRAP TJP1 TLK1 TLN1 TM2D1 TMED5 TMEM126B TMEM128 TMEM131 TMEM230 TMEM254 TMEM263 TMEM51 TMEM59 TMTC4 TNFRSF1A TNFRSF25 TNFSF12 TNIP1 TNK2 TNNT1 TNRC6A TOGARAM1 TPD52L2 TPM1 TPM3 TRAK1 TRAM2 TRAPPC6A TRERF1 TRIM41 TRIM5 TRIP10 TRIQK TRIT1 TRMO TRMT2B TRMT6 TSC2 TSC22D2 TSLIG1 TSLIG3C TSPAN14 TTC12 TTC23 TTC3 TTC7A TTC8 TUFT1 TUT7 TXNDC11 TXNL4A TXNRD1 UBAP2 UBE2A UBE2D2 UBE2H UBE2V1 UBE3A UBE4B UBR2 UCK2 UGGT2 UGP2 UHRF2 UNKL UPF3A UPF3B UPRT UQCC1 UQCRB URI1 USP34 USP45 UXT VAPA VCF1 VCP VEZT VMA22 VOPP1 VPS29 VPS33B VPS39 VPS8 WARS2 WASF1 WDR19 WDR26 WDR35 WDSUB1 WIPI1 XIAP XPO1 YAP1 YBX3 YIF1A YWHAZ ZBTB1 ZBTB14 ZBTB35 ZBTB38 ZC3H13 ZCCHC10 ZDHHC16 ZDHHC3 ZFAT ZFR ZFYVE19 ZFYVE28 ZMIZ1 ZNF106 ZNF195 ZNF2 ZNF239 ZNF280D ZNF3 ZNF319 ZNF331 ZNF33A ZNF410 ZNF532 ZNF580 ZNF706 ZNF786 ZNF83 ZNF875 ZNG1B ZUP1

Column: mmc7.xlsx-Table_S6-Table_S6_related_to_Figure_7_List_of_common_QKI-regulated_ECs_our_study_and_of_ECs_related_to_EMT_PMID_28420690
Genes (21): ARFGAP2 CLSTN1 ESYT2 EXOC7 FNIP1 HYCC1 LAS1L LRRFIP2 MAP3K7 MYOF NFIB NHSL1 NUMB PBRM1 PPP3CB ROBO1 RUBCN SEC31A SNX14 SPAG9 STX2

Column: mmc7.xlsx-Table_S6-Unnamed_4
Genes (20): ARFGAP2 CLSTN1 ESYT2 EXOC7 FNIP1 HYCC1 LAS1L LRRFIP2 MAP3K7 MYOF NFIB NHSL1 NUMB PBRM1 PPP3CB ROBO1 SEC31A SNX14 SPAG9 STX2
